Gene lists read by software from the paper's tables and supplementary files (Rummagene). Names were converted to human gene symbols, whatever the organism studied; row order is not kept.

Genes (33): TLR5, ANGPT1, SAP130, ERICH1, NLRC4, AVPR1A, TOX, CTSV, COG5, TRIP11, ITGA2B, TROAP, PSEN1, SEC23IP, DNTTIP1, LILRB3, NHSL1, NUP160, NPBWR1, ZNF516, ASAP3, CFAP410, CYGB, KAT5, TIAM1, HSPB9, MGAT5B, SCARA3, C8orf48, DCUN1D4, RP1L1, OLIG2, FBXO41
Column: 41398_2020_708_MOESM3_ESM.xlsx-Sheet1-Unnamed_7
Caption: we identified 33 putative DNMs from 51 SCZ trios. The newly identified DNMs included **2**  Supplementary Table 2

Genes (23): SEC23IP, TOX, CTSV, DCUN1D4, HSPB9, ZNF516, ITGA2B, COG5, PSEN1, TIAM1, KAT5, MGAT5B, SAP130, CYGB, ASAP3, SCARA3, OLIG2, TRIP11, NUP160, LILRB3, NLRC4, TLR5, FBXO41
Column: 41398_2020_Article_708.nxml--Gene_Name
Caption: we identified 33 putative DNMs from 51 SCZ trios. The newly identified DNMs included **2**  List of the validated de novo mutations in Chinese triosITGA2BMGAT5BTIAM1KAT5ZNF516NUP160TLR5NLRC4OLIG2CYGBFBXO41LILRB3SEC23IPSAP130ASAP3DCUN1D4SCARA3TRIP11PSEN1TOXCOG5CTSVHSPB9

Genes (45): KIAA0930, JRKL, ANKRD36, SIPA1, OS9, RELA, CXXC1, NPAP1, SENP2, HPS5, MBD1, QTGAL, NEK4, STAB1, PBRM1, SNX30, FGD4, TDRD9, GTF2H1, LCE1E, ZSCAN5B, ITLN2, CNTNAP3B, ZNF704, ZNF438, GBP3, MRGPRX4, REPIN1, ZCCHC17, CDH22, LOC102724197, ITIH1, LCA5, ITGAV, SOX17, ANKRD36C, NIN, UQCC5, COL5A3, CADPS, GLP1R, NT5DC2, DGKE, SPCS1, CLPS
Column: 41398_2020_708_MOESM5_ESM.xlsx-Sheet1-Unnamed_19
Caption: all 65 SCZ families to investigate the genetic associations in SCZ. A total of 136,89**4**  Supplementary Table 4

Genes (12): CDH23, TSNARE1, MUC17, CUL9, OBSCN, ABCA4, CSPP1, TICAM1, CENPF, PKHD1, SRRM2, TTN
Column: 41398_2020_708_MOESM4_ESM.xlsx-Sheet1-Unnamed_7
Caption: We identified 171 genes with rare protein-altering compound heterozygous mutations from 51 SCZ trios (**3**)  Supplementary Table 3

Genes (51): COG5, NEK4, MRGPRX4, SCARA3, LCA5, TLE2, PBRM1, SPCS1, DCUN1D4, MGAT5B, DGKE, TOX, ITGAV, CDH23, OBSCN, LILRB3, KAT5, CUL9, CSPP1, CENPF, TSNARE1, ITIH1, TLR5, SEC23IP, ZNF516, PSEN1, ABCA4, CXXC1, NUP160, QTGAL, FBXO41, TDRD9, TIAM1, NIN, ITGA2B, PKHD1, OLIG2, CYGB, NLRC4, TRIP11, STAB1, SIPA1, TICAM1, MBD1, ZSCAN5B, SAP130, HSPB9, REPIN1, CTSV, ASAP3, SRRM2
Column: 41398_2020_708_MOESM6_ESM.xlsx-Sheet1-Supplementary_Table_5_The_residual_variation_intolerance_score_of_all_candidate_genes
Caption: 2.23%, suggesting it is amongst the 2.23% most intolerant of human genes (Supplementary Table **5**)  Supplementary Table 5

Genes (40): GNB4, C2CD3, TLE2, PSEN2, TLR5, OLIG2, COG5, DCUN1D4, TIAM1, CXXC1, CPSF4, TMEM245, NEK4, ITIH1, CUBN, CASP7, CENPF, APC, SEC23IP, ANTKMT, SLC28A2, BLZF1, ZNF516, RASA3, PBRM1, SRRM3, TIMM10, NUP160, ARHGEF17, ITGAV, LCA5L, SIPA1, ATRN, MRGPRX4, PSEN1, CASP3, UBE2O, SRRM2, KAT5, CUL9
Column: 41398_2020_708_MOESM7_ESM.xlsx-Sheet1-Supplementary_Table_6_The_network_analysis_for_all_candidate_genes
Caption: genes with significant exonic SNPs identified by TDT analysis as described above. Several recent GWASs14–1**6**  Supplementary Table 6

Genes (46): CDH23, NUP160, NLRC4, SEC23IP, ZNF516, TDRD9, NEK4, CUL9, BLZF1, PBRM1, SCARA3, HSPB9, MBD1, CTSV, FBXO41, TICAM1, OBSCN, CASP7, TLE2, CXXC1, ITGAV, QTGAL, COG5, ABCA4, C2CD3, STAB1, ITGA2B, APC, DGKE, OLIG2, LCA5, REPIN1, SRRM2, PSEN1, KAT5, TIAM1, DCUN1D4, ATRN, CYGB, TRIP11, SAP130, RASA3, TOX, NIN, CSPP1, TIMM10
Column: 41398_2020_708_MOESM7_ESM.xlsx-Sheet1-Unnamed_1
Caption: genes with significant exonic SNPs identified by TDT analysis as described above. Several recent GWASs14–1**6**  Supplementary Table 6

Paper: PMC7026419
